Paper: PMC3634426
Gene lists read by software from the paper's tables and supplementary files (Rummagene). Names were converted to human gene symbols, whatever the organism studied; row order is not kept.

Column: ijms-14-04684-s001.docx-0-Gene_Name
Caption: repressed and 17 activated in the presence of a feeder layer (Figure 6D,E and **Table S1**)
Genes (6): MUC20, GDF15, CEACAM5, HSD11B2, PLAAT4, VSIG2

Column: ijms-14-04684-s001.docx-1-Gene_Name
Caption: repressed and 17 activated in the presence of a feeder layer (Figure 6D,E and **Table S1**)
Genes (8): MSMB, CYP1A1, KRT7, LY96, PRSS22, MLPH, LEMD1, FOXA1

Column: ijms-14-04684-s001.docx-2-Gene_Name
Caption: repressed and 17 activated in the presence of a feeder layer (Figure 6D,E and **Table S1**)
Genes (7): MUC16, COX7A1, LRRC26, GALR2, CD14, GPRC5A, IGFBP3

Column: ijms-14-04684-s001.docx-3-Gene_Name
Caption: repressed and 17 activated in the presence of a feeder layer (Figure 6D,E and **Table S1**)
Genes (8): PLA2G10, DDIT3, CEACAM6, B3GALT4, ELF3, PSCA, SPINK8, TJP3

Column: ijms-14-04684-s001.docx-4-Gene_Name
Caption: repressed and 17 activated in the presence of a feeder layer (Figure 6D,E and **Table S1**)
Genes (8): TOP2A, STRA6, DLGAP5, P4HTM, LIMCH1, AQP9, KIFC1, HPGD

Column: ijms-14-04684-s001.docx-5-Gene_Name
Caption: repressed and 17 activated in the presence of a feeder layer (Figure 6D,E and **Table S1**)
Genes (8): SALL2, RENBP, THRA, RASL11B, SYT11, DSC1, SLC2A3, CDKN3
